Paper: PMC12701605
Source: Rummagene, which extracts columns of genes from supplementary tables. Genes are given as human symbols even where the study used another organism, and not in the table's order.

Column: 13007_2025_Article_1469.nxml-Table_2-Number
Genes (7): C2 C3 C4A C5 C6 C7 C9
